Paper: PMC10815096
Gene lists read by software from the paper's tables and supplementary files (Rummagene). Names were converted to human gene symbols, whatever the organism studied; row order is not kept.

Column: ijms-25-00692.nxml-Table_1-TRP_Channel
Genes (21): TRPC7, TRPV1, TRPM7, TRPM6, TRPM1, TRPV5, TRPV2, TRPC1, TRPC4, TRPV4, TRPM8, TRPV6, TRPA1, TRPM4, TRPC5, TRPM5, TRPC3, TRPM3, TRPV3, TRPM2, TRPC6
